Paper: PMC3412652
Source: Rummagene, which extracts columns of genes from supplementary tables. Genes are given as human symbols even where the study used another organism, and not in the table's order.

Column: oncsis201217a.nxml--Gene
Caption: association of these 18 regions with TN tumors was assessed by Spearman's rho coefficient (**Table 1**)  Epigenetic signature of TN tumorsCACNA1ACACNA1GCD44CDKN2BDLC1bGSTP1ID4MGMTMLH1MSH2MSH3MSH6p73PMS2ePMS2iRBTWIST
Genes (14): ARHGAP24, CACNA1A, CACNA1G, CD44, CDKN2B, GSTP1, ID4, MGMT, MLH1, MSH2, MSH3, MSH6, RB1, TWIST1
